Paper: PMC12713454
Source: Rummagene, which extracts columns of genes from supplementary tables. Genes are given as human symbols even where the study used another organism, and not in the table's order.

Column: ao5c09130_si_001.pdf-22-Atom_1
Genes (5): C2, C4A, C7, C9, SUPT20H

Column: ao5c09130_si_001.pdf-22-Atom_2
Genes (5): C12orf57, C2, C4A, C5, C6

Column: ao5c09130_si_001.pdf-22-Atom_3; ao5c09130_si_001.pdf-26-C4
Genes (7): C12orf57, C5, C6, C7, C9, PLAC8, SUPT20H

Column: ao5c09130_si_001.pdf-24-C
Genes (5): C12orf57, C2, C4A, C5, SUPT20H

Column: ao5c09130_si_001.pdf-24-D
Genes (5): C5, C6, C9, PLAC8, SUPT20H

Column: ao5c09130_si_001.pdf-25-D_1
Genes (5): C12orf57, C4A, C5, C6, SUPT20H

Column: ao5c09130_si_001.pdf-26-N16
Genes (5): C12orf57, C2, C6, C7, C9

Column: ao5c09130_si_001.pdf-26-C3
Genes (7): C12orf57, C2, C3, C4A, C5, C7, SUPT20H

Column: ao5c09130_si_001.pdf-27-Atom
Genes (6): C12orf57, C2, C3, C4A, C5, C6

Column: ao5c09130_si_001.pdf-27-Atom_2
Genes (5): C12orf57, C2, C3, C7, C9

Column: ao5c09130_si_001.pdf-27-Atom_3
Genes (6): C12orf57, C3, C4A, C7, C9, SUPT20H

Column: ao5c09130_si_001.pdf-27-Atom_4
Genes (6): C12orf57, C5, C6, C7, C9, SUPT20H

Column: ao5c09130_si_001.pdf-27-Atom_5
Genes (8): C12orf57, C2, C3, C5, C6, C9, PLAC8, SUPT20H

Column: ao5c09130_si_001.pdf-28-B
Genes (5): C12orf57, C2, C3, C4A, C7

Column: ao5c09130_si_001.pdf-28-C
Genes (7): C12orf57, C4A, C5, C6, C7, C9, SUPT20H

Column: ao5c09130_si_001.pdf-28-D
Genes (5): C12orf57, C3, C5, C6, C9

Column: ao5c09130_si_001.pdf-28-A_1
Genes (5): C12orf57, C2, C4A, C6, C7

Column: ao5c09130_si_001.pdf-28-C_1
Genes (6): C12orf57, C2, C4A, C6, C7, C9

Column: ao5c09130_si_001.pdf-28-D_1
Genes (7): C12orf57, C2, C3, C5, C9, PLAC8, SUPT20H
